Source: Rummagene, which extracts columns of genes from supplementary tables. Genes are given as human symbols even where the study used another organism, and not in the table's order.

Genes (12): CLDN1, CLDN10, CLDN11, CLDN2, CLDN3, CLDN4, CLDN5, CLDN6, CLDN7, CLDN8, CLDN9, POLR2A
Column: 424_2020_Article_2501.nxml--Gene_human
Caption: hBEpC were washed for three times with phosphate-buffered saline (PBS) without Ca**2**  Used antibodiesCLDN1CLDN3CLDN4CDH1TUBG1TGFBR1TGFBR2TGFBR3SMAD2 – phosphorylatedSMAD2TUBA1AHSP90AA1/AB1anti-Rabbit IgGanti-Mouse IgG

Genes (12): CLDN12, CLDN14, CLDN15, CLDN16, CLDN17, CLDN18, CLDN19, CLDN20, TGFBR1, TGFBR2, TGFBR3, TJP1
Column: 424_2020_Article_2501.nxml--Gene_human_1

Genes (10): CDH1, CLDN1, CLDN3, CLDN4, SMAD2, TGFBR1, TGFBR2, TGFBR3, TUBA1A, TUBG1
Column: 424_2020_Article_2501.nxml--Antigen

Paper: PMC7835204
